Gene lists read by software from the paper's tables and supplementary files (Rummagene). Names were converted to human gene symbols, whatever the organism studied; row order is not kept.

Genes (22): RARB, ESR1, APC, CADM1, GSTP1, CD44, DAPK1, HIC1, CDKN2B, CDKN1B, TIMP3, CDH13, PTEN, FHIT, VHL, CHFR, ATM, CDKN2A, BRCA2, CASP8, BRCA1, TP73
Column: 13402_2015_Article_241.nxml--Gene
Caption: by overnight incubation in lysis buffer (50 mM Tris–HCl, pH 8.0; 0.5 % Tween **2**)  Probes directed against the CpG islands of 24 tumor suppressor genes in the MS-MLPA kit (ME001-C2, MRC-Holland)TIMP3APCCDKN2AMLH1_aaATMRARBCDKN2BHIC1CHFRBRCA1CASP8CDKN1BPTENBRCA2CD44RASSF1A_aaDAPK1VHLESR1RASSF1A_b*TP73FHITCADM1CDH13GSTP1MLH1_ba

Paper: PMC4602117
